Paper: PMC9040489
Source: Rummagene, which extracts columns of genes from supplementary tables. Genes are given as human symbols even where the study used another organism, and not in the table's order.

Column: mmc2.xlsx-numbers_of_unique_clones-IGL
Caption: Table S1. Non-NGS data and analysis tables, related to Figures 1, 2, 3, and 4
Genes (5): IGH IGK IGL TRA TRB
